Paper: PMC3729040
Gene lists read by software from the paper's tables and supplementary files (Rummagene). Names were converted to human gene symbols, whatever the organism studied; row order is not kept.

Column: NIHMS474885-supplement-2.xlsx-all_lines_scr_vs_SI_p0-Unnamed_1
Genes (1447): A4GALT AADAC ABCC5 ABCF3 ABHD17A ABHD2 ABI3BP ABL2 ABT1 ABTB2 ACACA ACO1 ACOT9 ACP1 ACP2 ACR ACSBG1 ACSL3 ACSL5 ACSM5 ACTN2 ADAM12 ADAM8 ADAM9 ADAP1 ADH5 ADM ADPRM ADRA1A AFTPH AGA AGL AGO1 AGO2 AHCY AHCYL1 AHNAK AIMP1 AJAP1 AKAP10 AKAP8L AKIP1 ALAS1 ALDH3A2 ALG13 ALKBH1 ALMS1 AMBRA1 ANAPC15 ANGEL2 ANGPT2 ANKHD1 ANKRD49 ANKRD55 ANP32E ANXA1 ANXA2 ANXA4 AP2B1 AP3M2 AP3S2 AP5Z1 APBA3 APBB2 APC APC2 API5 APOB APOBEC3F APOBEC3G APOL1 APOL2 APOL3 APOL6 APPL2 AQR ARAP2 ARF6 ARHGAP11A ARHGAP15 ARHGAP19 ARHGAP26 ARHGAP45 ARHGAP5 ARHGEF12 ARHGEF2 ARID5A ARL14 ARL6IP5 ARSA ARSB ARSL ASCC3 ASF1A ASH1L ASPH ASPM ASTE1 ASXL2 ATF2 ATF6 ATG101 ATG2A ATG4A ATP11B ATP2A2 ATP2C1 ATP5PO ATP7A ATRN ATXN1 ATXN2 ATXN7L1 AURKA AVPI1 AZIN1 B2M B3GAT3 B4GALT5 BAIAP2 BBC3 BBX BCCIP BCL2A1 BCL2L13 BCLAF1 BCOR BICC1 BICD2 BIN3 BIRC5 BLTP1 BLTP2 BLVRA BLZF1 BMAL1 BORA BORCS6 BPNT2 BRAP BRCC3 BRD9 BSDC1 BTC BTF3 BTG1 BTRC BUB1 C1orf50 C2orf42 C2orf68 C3AR1 C8orf33 CACNA1I CACYBP CAMKK2 CAMSAP1 CANX CAPRIN2 CARF CARS1 CASP4 CASP5 CASP8 CASP9 CBLL1 CBR1 CBX4 CBX5 CBX6 CC2D2B CCDC51 CCDC68 CCDC88A CCK CCL20 CCL5 CCNA2 CCNB1 CCNB2 CCND3 CCNE2 CCNF CCNI CCR4 CCT2 CCT5 CCT7 CD164 CD200 CD209 CD2BP2 CD300A CD302 CD38 CD46 CD47 CD58 CD59 CD68 CD83 CDC14A CDC25C CDC27 CDC40 CDC42EP3 CDC42EP4 CDC5L CDC73 CDCA3 CDH18 CDH8 CDHR1 CDK1 CDK12 CDK14 CDK16 CDK18 CDK20 CDK7 CDKL3 CDKN3 CEACAM1 CENPA CENPE CENPF CENPM CENPN CENPU CEP350 CEP43 CERK CERS6 CES3 CFB CFLAR CFTR CHD3 CHKA CHMP4A CHMP5 CHPF CHPF2 CHRNB3 CIAPIN1 CILK1 CIT CLASP1 CLCN4 CLDN16 CLOCK CLP1 CLSTN3 CLTB CLTC CMC2 CMKLR1 CMKLR2 CNBP CNOT1 CNOT4 CNOT6 COL3A1 COMMD10 COMMD4 COPZ1 COQ2 COQ3 COQ4 COQ7 COX11 COX7C CPA2 CPD CPLANE2 CPNE3 CREM CRTAP CRTC3 CRYBG2 CSDE1 CSE1L CSGALNACT2 CSNK1A1 CSNK1E CSNK2A1 CSRNP2 CTBP1 CTC1 CTSG CTSL CTSS CTTN CUEDC1 CUL3 CUX1 CWF19L1 CXCL10 CXCL11 CYB5B CYC1 CYLC1 CYP51A1 CYTH1 DAZAP2 DCUN1D4 DDIT3 DDO DDX24 DDX28 DDX39A DDX3X DDX52 DDX60 DECR2 DEDD DENND1B DENND5A DENR DEPDC1 DESI1 DESI2 DET1 DGUOK DHCR7 DHDDS DHFR DHRS1 DHRS2 DHRS9 DHX15 DHX40 DHX58 DICER1 DKK2 DLD DLG1 DLGAP5 DMBT1 DMXL1 DNAJB12 DNAJB14 DNAJB2 DNAJB6 DNAJC9 DNASE2 DOCK6 DPEP1 DPF2 DPY19L1 DPYSL2 DST DTYMK DUS2 DUSP10 DUSP11 DUSP3 DUSP8 DUT DVL1 E2F1 E2F6 E2F8 ECHDC1 EDIL3 EEF1B2 EEF1D EEF1G EEF2KMT EFCAB14 EGFR EHD3 EI24 EIF1AX EIF3A EIF3F EIF3L EIF4B EIF4E EIF4G2 ELAVL1 ELF1 EMC1 EML4 ENC1 ENO1 ENPP1 ENTPD4 EOLA1 EP400 EPHB3 EPS15 ERAP1 ERGIC2 ERI2 ERLIN1 ERLIN2 ERP44 ESM1 ESS2 ESYT1 ETV7 EXOC1 EXOSC7 EXTL2 EZH2 F10 FADS1 FAM114A2 FAM168A FAM168B FAM193A FAM20B FAM3C FAM53C FANCA FAT1 FBL FBN2 FBP2 FBXL12 FBXL15 FBXL2 FBXO21 FBXO28 FBXW10B FBXW11 FDFT1 FDPS FEM1B FEM1C FEZ2 FGF20 FGFR2 FH FKBP14 FKBP4 FKTN FMO3 FMR1 FOXM1 FOXN2 FOXN3 FRYL FUS FYB1 FZD1 FZD8 GADD45A GALNT11 GATA6 GCAT GDPD5 GEM GET1 GFOD2 GFPT1 GGA2 GHITM GINS4 GLS GNAI3 GNAQ GNAS GNAT1 GNL3L GNPTAB GNS GOLGA3 GOLGA4 GORASP2 GOSR1 GOT1 GPC1 GPC3 GPR107 GPR17 GPR37 GPRC5A GPSM2 GPSM3 GRAMD4 GRIA4 GRIN2C GRM4 GRSF1 GSAP GSPT1 GTF2E2 GTF3A GTPBP1 GTPBP2 GTSE1 H1-0 H2AC13 H2AC14 H2AC25 H2AC6 H2AZ1 H2AZ2 H2BC12 H2BC12L H2BC5 H4C3 H4C8 HACD2 HADH HARS1 HBE1 HBEGF HBS1L HCCS HCFC1 HDAC4 HDGF HDGFL3 HEATR1 HEATR6 HELLS HEPH HERC4 HERC5 HERC6 HFE HIP1 HIPK1 HIPK2 HJURP HLA-A HLA-B HLA-C HLA-DQB1 HLA-E HLA-F HLA-G HMMR HNRNPA0 HNRNPA3 HNRNPD HNRNPH1 HNRNPH3 HNRNPK HNRNPL HNRNPUL1 HPR HPS6 HRK HS2ST1 HS6ST1 HSD11B2 HSD17B4 HSD17B6 HSP90AA1 HSP90B1 HSPA13 HTT HUWE1 HYAL1 ICMT IDH1 IDO1 IER2 IER5 IFFO1 IFI16 IFI27 IFI30 IFI35 IFI44 IFI44L IFI6 IFIH1 IFIT1 IFIT2 IFIT3 IFIT5 IFITM1 IFITM2 IFITM3 IFNB1 IGF2R IGFBP6 IKBKB IL1RAP IL1RAPL1 IL22RA1 ILF3 IMMT IMPDH2 INCENP INSL3 INTS5 IPO7 IPO9 IRAK1 IRF9 ISG15 ISG20 ITFG1 ITGA9 ITGAV ITGB1 ITPK1 ITPKC ITPR2 JAK2 JAM3 JMJD4 JOSD1 JRK KCNC3 KCTD5 KDM2A KDM6B KDM7A KHDRBS1 KHSRP KIAA0586 KIF14 KIF1C KIF20A KIF22 KIFAP3 KIRREL1 KISS1 KLF2 KLF4 KLF6 KLHL20 KLHL26 KLHL36 KLHL7 KMO KPNA3 KPNA6 KPNB1 KRAS KRT14 KRT9 KTN1 LAGE3 LAIR1 LAMC2 LAMP3 LAMTOR3 LANCL2 LAP3 LARP6 LDAH LDHB LDLRAP1 LEPR LGALS8 LGALS9 LIFR LIMK2 LIN37 LIPT1 LMAN1 LMAN2L LMNA LMNB2 LMO2 LNPEP LPIN2 LPP LRBA LRFN4 LRIG1 LRP12 LRP4 LRP6 LRRC40 LRRC41 LRRFIP2 LSM3 LSS LTF LUC7L2 LY6E LYST MACF1 MAFG MAGEA10 MAGT1 MAN1A2 MAN1B1 MANEA MANF MAP1S MAP2K2 MAP3K11 MAP4K3 MAPK13 MARF1 MARK2 MASP2 MAST2 MAU2 MBIP MC3R MCCC2 MCFD2 MCL1 MCM4 MCM6 MCRS1 MCTS1 MDH2 MEAF6 MECP2 MED1 MED15 MED18 MEF2D MET METTL1 MFAP3 MFSD12 MGAT4B MIA MIA2 MICAL1 MID1 MIER2 MINDY1 MINK1 MISP MKI67 MLEC MLLT10 MLYCD MMACHC MMP13 MNS1 MOB1A MOGS MORC3 MORF4L2 MOSPD1 MPHOSPH10 MPHOSPH9 MPPE1 MPZL1 MR1 MRE11 MRPL3 MRPL49 MRPS16 MRTFA MRTFB MSH3 MSL1 MSMO1 MSN MSR1 MTDH MTFR1 MTHFD1 MTOR MVK MX1 MX2 MXD3 MYCBP MYD88 MYH9 MYO1E MYO9A MYOZ2 N4BP1 N4BP2L1 N4BP2L2 NACA NADK NAGLU NAT1 NAV3 NCAPD2 NCAPG NCAPG2 NCBP2 NCF2 NCKAP1L NCOA2 NCOR1 NDC80 NDST2 NDUFA6 NDUFB6 NDUFS6 NECAP1 NECTIN2 NEDD8 NEIL3 NEK2 NEK9 NEU2 NFIB NFKBIL1 NFYA NGF NGLY1 NHLRC2 NIBAN1 NIPA2 NIPSNAP2 NKX3-1 NLRP1 NMI NOD1 NOD2 NOL9 NOTCH2 NPM1 NPRL3 NQO1 NR3C2 NR4A1 NR4A2 NR4A3 NRAS NRF1 NSD2 NSF NSUN3 NT5DC2 NUCKS1 NUDT15 NUMA1 NUP50 NUP98 NUSAP1 NXPE3 OAS1 OAS2 OAS3 OASL OAZ2 OGFOD1 OGFR OGG1 ORAI2 OSBP OSBPL8 OSBPL9 OSMR OSTM1 P2RX4 PABPC1 PABPC3 PAFAH1B1 PAGR1 PAICS PAK2 PANK3 PANX1 PAPOLA PARG PARK7 PARP12 PARP6 PARPBP PAX8 PAXIP1 PBK PCDH9 PCIF1 PCMT1 PCMTD2 PCNX1 PCNX2 PCYOX1 PCYT1A PDE12 PDE2A PDE7B PDE8A PDIA5 PDLIM3 PDLIM7 PDS5A PDSS2 PDX1 PDXDC1 PDZD8 PEG10 PELO PEX16 PEX19 PEX26 PFKFB2 PHACTR4 PHF11 PHOX2A PHTF1 PHTF2 PHYHIP PIDD1 PIGC PIGN PIGZ PIK3C2A PIMREG PIN1 PIP4K2B PITPNB PKP4 PLAAT2 PLAAT4 PLAGL1 PLAUR PLCH2 PLEKHA4 PLEKHA6 PLEKHB2 PLEKHF1 PLEKHJ1 PLEKHM1 PLEKHM2 PLGRKT PLK1 PLPBP PLPP1 PLSCR2 PLSCR3 PLXNA2 PLXNA3 PLXNC1 PMAIP1 PMCH PMEL PML PNN PNPLA6 POFUT1 POLA1 POLD2 POLH POLR2C POLR2E POLR3C POLR3D POLR3G POP5 PPIAL4A PPIP5K2 PPM1F PPP1CB PPP1CC PPP1R13B PPP1R14B PPP2CB PPP2R1B PPP2R5C PPP2R5D PPP6R2 PRDM11 PREPL PRKCD PRKCI PRKD2 PRKD3 PRKDC PRKRIP1 PRMT1 PRMT2 PRMT2IP PRORP PRPF31 PRR11 PRR4 PRRG4 PSEN2 PSG1 PSG2 PSG3 PSG5 PSG6 PSG7 PSG9 PSMB10 PSMB9 PSMC3 PSMD1 PSMD12 PSMD2 PSME1 PSME2 PSME4 PTBP1 PTGER4 PTGS1 PTP4A2 PTPN11 PTPRG PTPRH PTTG1 PTTG2 PURA PXMP2 R3HDM1 R3HDM2 RAB3GAP2 RAB4A RAB9A RABGGTA RACGAP1 RACK1 RAF1 RALA RALGDS RAN RANBP1 RANBP2 RAP2B RAPGEF2 RASA2 RASAL2 RASGRP3 RBCK1 RBFA RBFOX2 RBM12 RBM3 RBP3 RCAN1 RCOR1 REC8 REEP5 RER1 RETREG2 RGP1 RGS1 RGS5 RHBDF1 RHBDF2 RHOB RHOF RIGI RIOK2 RIPK2 RIT1 RMND5A RND3 RNF11 RNF113A RNF114 RNF122 RNF139 RNF19A RNF19B RNF31 RNF6 RNFT2 RO60 ROCK2 RPGRIP1L RPL11 RPL13 RPL14 RPL15 RPL21 RPL23 RPL24 RPL3 RPL36AL RPL4 RPL6 RPL7 RPL8 RPLP0 RPS16 RPS21 RPS23 RPS3A RPS7 RPS9 RPSA RPUSD2 RRAGB RRAGC RRAS2 RRM1 RRM2 RRP15 RRP1B RRP8 RSAD2 RTEL1 RTF2 RTN3 RTP4 S100A13 S100A6 SACM1L SACS SAMD9 SAP130 SARS2 SAV1 SBF1 SCAMP1 SCD SCGB1D2 SCML2 SCNM1 SCO2 SCRIB SCRN1 SCYL3 SDAD1 SDC2 SDF2 SDHAF1 SEC24B SEC63 SEPHS1 SERBP1 SERPING1 SET SF3B3 SFTPB SFXN1 SGK1 SGSH SH3BP2 SH3GLB1 SHARPIN SHCBP1 SHFL SIGLEC8 SIN3B SKP2 SLC10A3 SLC15A3 SLC18A2 SLC23A2 SLC25A22 SLC25A28 SLC25A4 SLC25A44 SLC25A46 SLC2A3 SLC35A3 SLC35C1 SLC35D1 SLC38A7 SLC39A1 SLC39A6 SLC39A9 SLC4A1AP SLC4A8 SLC5A3 SLC61A1 SLC67A1 SLC6A6 SLC7A6 SLC8B1 SLC9A6 SLC9A7 SLFN12 SMAD3 SMAGP SMARCA4 SMC1A SMG6 SMIM8 SMURF1 SMURF2 SNIP1 SNRNP200 SNRNP27 SNU13 SNX1 SNX11 SNX16 SOS2 SP100 SP110 SPAG5 SPAG9 SPART SPAST SPATA2 SPATA2L SPC25 SPCS3 SPINK4 SPTA1 SPTLC2 SQLE SQSTM1 SRCAP SRP72 SRP9 SRPX2 SRRT SRSF1 SRSF10 SRSF11 SRSF2 SRSF3 SRSF6 SSRP1 SSTR2 SSX2IP SSX7 ST6GALNAC4 ST7L STAG1 STARD13 STAT1 STAT2 STIP1 STK10 STK3 STK39 STMN1 STRADA STX12 STX7 SUGP1 SUN2 SUPT7L SYF2 SYNGR4 SYNJ2BP SYPL1 SYT11 SZRD1 SZT2 TAC3 TACC1 TAF4B TAF5L TAF7 TAOK2 TAP1 TAPBPL TARS2 TBC1D12 TBC1D5 TBCD TBK1 TBL1XR1 TBPL1 TCAP TCEAL1 TCF21 TCF3 TCFL5 TCN2 TCTN3 TDRD7 TENT5A TERF2IP TEX261 TFEC TFIP11 TGFBR2 TGOLN2 THEMIS2 THOC5 THRA THRB TICAM1 TIMELESS TIMM17A TIMM22 TK1 TLR1 TLR3 TM4SF1 TM7SF3 TM9SF3 TMC6 TMC7 TMED10 TMED2 TMEM120B TMEM140 TMEM156 TMEM158 TMEM168 TMEM51 TMEM97 TMF1 TMX2 TNFSF10 TNFSF15 TNFSF18 TNKS TOMM22 TOP2A TPBG TPK1 TPMT TPX2 TRA2B TRAF1 TRAF3IP3 TRAF6 TRAFD1 TRAK1 TRANK1 TRD TRDMT1 TREX1 TRIM21 TRIM22 TRIM26 TRIM38 TRIM44 TRIM5 TRIP4 TRMT5 TRPC6 TSC22D3 TSKU TSLIG2 TSN TSPAN1 TSPO TTC17 TTC23 TTC39A TUBA1B TULP3 TUSC2 TUT7 TWSG1 TXNDC15 TXNRD2 TYMP TYMS TYW2 U2AF1 U2SURP UBA7 UBAP2L UBE2D1 UBE2E3 UBE2L6 UBE2N UBE2Q1 UBE2S UBE3C UBE4B UBR5 UBXN2B UBXN7 UBXN8 UEVLD UFL1 UGGT1 UGT2B17 ULBP2 UNC119B UNC93B1 UQCRB UQCRC2 URGCP USH2A USP12 USP15 USP16 USP18 USP22 USP24 USP34 USP4 USP46 USP53 USP7 USP9X UTP25 UXS1 VAMP1 VAMP2 VAMP8 VASP VBP1 VCAN VEGFC VEZF1 VOPP1 VPS13A VPS13C VPS13D VPS39 VPS8 VPS9D1 WARS1 WARS2 WASHC4 WDFY3 WDR47 WDR76 WHRN WIPI2 WNT6 WSB1 XAF1 XKR8 XPO7 XRCC5 XRCC6 YBX1 YIPF6 YJU2 YTHDF1 YWHAE ZBED5 ZBP1 ZBTB32 ZBTB35 ZBTB43 ZC3H3 ZC3H7A ZC3HAV1 ZFTRAF1 ZFYVE9 ZMPSTE24 ZNF106 ZNF136 ZNF142 ZNF226 ZNF24 ZNF268 ZNF274 ZNF277 ZNF282 ZNF292 ZNF3 ZNF304 ZNF34 ZNF350 ZNF394 ZNF442 ZNF484 ZNF557 ZNF574 ZNF592 ZNF646 ZNHIT2 ZNRF4

Column: NIHMS474885-supplement-1.pdf-8-Unnamed_0
Caption: cancer types, including central nervous system, colorectal, ovarian, and squamous cell cancers (Fig. 1a, **Supplementary Fig. 1a**)
Genes (31): ADGRA3 ATP5MJ CCDC47 CDH2 COL4A2 CRYBB1 DENND2A F2R FAT1 FBXL15 FGF2 GUK1 HAX1 LAGE3 LSM14A MEX3C MLC1 MTMR3 MYO6 NDUFAB1 NECTIN2 NES NFIC NUDT2 PCSK5 PDGFC POPDC3 TIMP3 TMEM14B TRNAU1AP WLS

Column: NIHMS474885-supplement-1.pdf-9-TNNT1
Caption: cancer types, including central nervous system, colorectal, ovarian, and squamous cell cancers (Fig. 1a, **Supplementary Fig. 1a**)
Genes (40): ACTN4 ARFGAP3 ARHGEF40 ATP6V0B BASP1 CALY CDC42 CDH2 CDH6 CRIM1 DAG1 DDR1 DENND2A ELOVL2 FAM168A FZD3 GANAB GHITM HIF1A HSPB3 IRS2 MEGF8 MSRB2 PACSIN2 PCSK5 PDLIM5 PLXNB2 PRSS3 PTN PTPN11 SEPTIN9 SLC20A2 SNX11 SPARC STAG2 TBX2 TRIM9 TTC28 UXT WWC2

Column: NIHMS474885-supplement-1.pdf-13-HTR2A
Caption: cancer types, including central nervous system, colorectal, ovarian, and squamous cell cancers (Fig. 1a, **Supplementary Fig. 1a**)
Genes (44): AASS ADAM9 AGRN ANO3 AP1S1 ARHGDIG ATP1B2 CABP1 CACNA2D3 CALB2 CCND2 CDC42EP4 CDKL3 CHL1 DGCR2 ELOVL2 F3 FAM216A GLDC GLRX2 IGFBP5 IL1RAP LAMA5 LHFPL6 NCOR2 P3H4 PCDH9 PDLIM5 PLPP2 POLE3 PRKD2 REPS2 RPA3 RPP38 SLC7A1 SOX9 SRD5A1 STOML2 STXBP6 TGFB1I1 TLE1 TRIB2 ZC3HAV1 ZNF112

Column: NIHMS474885-supplement-1.pdf-14-CCNA1
Caption: cancer types, including central nervous system, colorectal, ovarian, and squamous cell cancers (Fig. 1a, **Supplementary Fig. 1a**)
Genes (43): ACTL6B AGRN ANAPC15 ANGPT2 ARAP2 ATRNL1 BLM CIRBP COL6A1 CTNND1 EMP1 FBXL2 FKBP10 FLNA GCHFR GNA11 HIRA HPRT1 HSPG2 IQGAP2 JAM3 LRP1 LSM2 MED16 PALLD PTPRA PTPRG ROGDI RPP25 RRBP1 SEC14L1 SEC14L2 SEMA5A SLC35D1 SOX9 STAG2 TBPL1 TLE1 TNC WSCD1 XRCC5 ZNF146 ZNF211

Column: NIHMS474885-supplement-1.pdf-17-PHYHIP
Caption: cancer types, including central nervous system, colorectal, ovarian, and squamous cell cancers (Fig. 1a, **Supplementary Fig. 1a**)
Genes (41): ACSBG1 ALK BCHE CAMKV CAPN3 CARD8 CNR1 EEA1 EYA2 GNG3 H2BC12 IFT25 ITGB8 KCNF1 LIPA LST1 LZTS1 MAN2B2 MAP4 MOG NAA16 NAV2 NEFH OPN3 PCDH17 PDGFA PTH2R PTP4A3 PTPN13 RELN RIN2 RPL39L SATB2 SH3GL3 SIPA1L1 SLC4A4 TM9SF1 URI1 WDR5B ZMAT3 ZNF264

Column: NIHMS474885-supplement-1.pdf-19-SMAD1
Caption: cancer types, including central nervous system, colorectal, ovarian, and squamous cell cancers (Fig. 1a, **Supplementary Fig. 1a**)
Genes (44): ABHD2 ANGPT2 APC2 ARPP21 ATP10D CDC14B CKS1B COA1 COL5A2 CPE EFNB2 EIF5B ENPP4 ENSA GRB10 GREM1 H2AC6 H2BC12L HNRNPA3 HOXB6 HTATIP2 KLF9 LCAT LRIG1 LST1 LY6E MAVS MBP OGFOD3 PAIP2B PIPOX PPP1R16B SEC14L1 SETBP1 SNAP25 SPARC SPTBN1 SYNGR3 TAC3 UCP2 VAV3 ZFP36L2 ZNF45 ZNF516

Column: NIHMS474885-supplement-1.pdf-21-ANK2
Caption: cancer types, including central nervous system, colorectal, ovarian, and squamous cell cancers (Fig. 1a, **Supplementary Fig. 1a**)
Genes (45): AAK1 ADGRF5 AK5 ANK2 ARHGEF26 ARSJ CAPN3 CBR3 CLCN3 COL16A1 CPE CPEB1 CREG1 DAPK3 DDAH1 DDX17 DUSP4 FOXO1 FYN FZD7 GABRA1 GABRA5 GRIA1 HAPLN1 HTR2A IGFBP7 ITGA7 ITPR2 KLF9 LAMB1 LRRN3 LRRTM2 MED28 MOB3B NAV3 NHLH2 OBSL1 PCDH9 PLEK RUNDC3A SAMD4A STAG2 TNFRSF10B TPD52L1 ZNF83

Column: NIHMS474885-supplement-1.pdf-22-OBSL1
Caption: cancer types, including central nervous system, colorectal, ovarian, and squamous cell cancers (Fig. 1a, **Supplementary Fig. 1a**)
Genes (42): ADAMTS9 ARG2 ASS1 BICD1 CAPRIN2 CAVIN1 COL6A1 EPCIP FEM1C GAS2L1 GNAS HEG1 HSD11B1 ID4 IFIT1 IGFBP5 KLF6 KYNU LY86 MED1 MMP2 MOBP NLGN4X NPY2R NSG2 OXTR PAK5 PARD3 PDGFA PDLIM5 PTPRO PXDN RAMP1 RASSF2 SEMA6D SERPINB1 SLC17A6 SPINT2 TF TNS1 TYROBP WSCD1

Column: NIHMS474885-supplement-1.pdf-23-LMO2
Caption: cancer types, including central nervous system, colorectal, ovarian, and squamous cell cancers (Fig. 1a, **Supplementary Fig. 1a**)
Genes (44): ABHD2 AMPH APBB2 AQP4 C1QTNF1 CALD1 CAMK2A CDH11 CDKN1A COLGALT2 DDX17 DENND1A FNBP1L GAS7 GCH1 H1-2 HPSE IGFBP2 ITIH5 KLK6 LRRN3 MID1 MOBP MYRF NPY PAK5 PATZ1 PCSK2 PHACTR1 PPFIA1 PTGDS PTPRZ1 RFTN1 RUNDC3A SELENBP1 SGCB SLC12A5 SNAP25 SPRY4 SYN2 TPD52L1 TRD VWF WASF3

Column: NIHMS474885-supplement-1.pdf-24-VAMP8
Caption: cancer types, including central nervous system, colorectal, ovarian, and squamous cell cancers (Fig. 1a, **Supplementary Fig. 1a**)
Genes (44): ACTN1 ADAMTS3 APOC2 CALB1 CAPN3 CCL4 CD300A CDH11 COL5A3 DGKB ENPP4 FABP6 FSTL1 FZD7 GRIA4 H2BC5 IGSF3 IPCEF1 KCNK1 MEIS1 MEST MYOT MYT1L NCF4 NLGN3 PDE4B PDGFD PTGDS PYCARD RAB32 RAB40B RASGRP1 RGS10 RYR3 SNX10 SYT17 TCF4 TF TFEC TNFRSF1A TOB2 TP53I3 VSNL1 ZYX

Column: NIHMS474885-supplement-1.pdf-29-ZEB1
Caption: cancer types, including central nervous system, colorectal, ovarian, and squamous cell cancers (Fig. 1a, **Supplementary Fig. 1a**)
Genes (43): ABAT ADGRL2 AKAP13 ALDH6A1 ANP32A AQP9 BGN CDH4 CKS2 CREB5 CTDSP2 EDNRA FERMT2 FOLR2 GATM GLS GRM3 HS3ST2 ID4 IL1R2 KCTD14 LAMC1 LEF1 MAFF NBL1 NOVA1 NR3C2 PILRA PLAU PRL PTP4A3 SH3GL2 SLC35F2 SQOR STXBP1 TMEM151B TNFAIP6 TNIK TRA2A TRIO TRPM3 VEGFA WWTR1

Column: NIHMS474885-supplement-1.pdf-30-FOXG1
Caption: cancer types, including central nervous system, colorectal, ovarian, and squamous cell cancers (Fig. 1a, **Supplementary Fig. 1a**)
Genes (30): ABCB1 CAPG CAVIN1 CDH10 CKB DGKG EFEMP2 ETV1 FBXO2 GMFG GRIA2 ISG15 LIF NMRK1 NR0B1 OASL OS9 PCP4 PDE4B PHLDA1 PLAU RGS5 RNASE6 SLC4A4 ST18 STMN2 TNC TRAM2 TRIO UGT8

Column: NIHMS474885-supplement-1.pdf-31-Gene_Symbol
Caption: cancer types, including central nervous system, colorectal, ovarian, and squamous cell cancers (Fig. 1a, **Supplementary Fig. 1a**)
Genes (27): ASPN BICC1 COL11A1 COL5A1 COL5A2 CRISPLD2 ETV1 FAP FAT1 FZD1 GUCY1A1 INHBA LAMA4 LOX MAN1A1 MDFIC MICAL2 PLAU PLK2 POSTN RBPMS RFTN1 SEMA5A THBS2 TIMP3 TMEM158 VCAN

Column: NIHMS474885-supplement-1.pdf-32-ACSL1
Caption: cancer types, including central nervous system, colorectal, ovarian, and squamous cell cancers (Fig. 1a, **Supplementary Fig. 1a**)
Genes (33): ACTA2 ADAM12 AKT3 AQP1 BASP1 COL1A1 COL3A1 COL6A2 COL6A3 CTSK EDNRA FN1 GAS1 KHDRBS3 LOXL2 MAGEA11 MMP11 MMP2 NID1 PCOLCE PDLIM3 PLAU PLOD2 RBPMS ROBO1 SNAI2 SPARC TGFB1I1 THBS1 TNC TPBG TPM2 VCAN

Column: NIHMS474885-supplement-1.pdf-33-ALDH1A3
Caption: cancer types, including central nervous system, colorectal, ovarian, and squamous cell cancers (Fig. 1a, **Supplementary Fig. 1a**)
Genes (34): AEBP1 AZGP1 CALD1 CCN1 CDH11 CELF2 COL10A1 COL1A1 COL1A2 COL6A1 ECM1 EGFR FBN1 FILIP1L LAMB1 LOX LRRC15 LUM MFAP5 MMP11 MXRA5 NBL1 NID2 PDGFD PLOD2 PLS3 PROS1 PTGIS ST3GAL1 SULF1 THBS1 TIMP3 TWIST1 VCAM1
